Paper: PMC7331147
Gene lists read by software from the paper's tables and supplementary files (Rummagene). Names were converted to human gene symbols, whatever the organism studied; row order is not kept.

Column: 13018_2020_Article_1722.nxml--Gene_ID
Caption: treatment groups: 110 circRNAs were differentially expressed among these groups. Of the 110 DECs, 9**5**  Top 20 differential expression circRNA list between three groupsCAPN15ATXN7STK40RBM23GAS7EXOC6BSNRNP70GSPT1ARHGAP10ITPAVRK1ANKRD12HIPK3SLC8A1FNDC3BELF2ZNF124RNF13MAN1A2ETFA
Genes (20): ANKRD12, ARHGAP10, ATXN7, CAPN15, ELF2, ETFA, EXOC6B, FNDC3B, GAS7, GSPT1, HIPK3, ITPA, MAN1A2, RBM23, RNF13, SLC8A1, SNRNP70, STK40, VRK1, ZNF124
